Source: Rummagene, which extracts columns of genes from supplementary tables. Genes are given as human symbols even where the study used another organism, and not in the table's order.

Genes (15): FABP1, ACSM1, PLTP, GPX1, ACOT2, ACLY, LDLRAP1, MECR, SRD5A1, BSCL2, HPGD, AACS, CYP39A1, INSIG2, FDX1
Column: ijbsv17p0834.nxml--Protein_Name
Caption: mice at 8 weeks of age. This proteomic analysis resulted in the identification of 5**1**  Differentially expressed proteins of lipid metabolism between the livers of WT and Agr2-/- miceAACSGPX1SRD5A1FDX1HPGDFABP1MECRACSM1PLTPACLYLDLRAP1CYP39A1ACOT2BSCL2INSIG2

Paper: PMC7975708
